Source: Rummagene, which extracts columns of genes from supplementary tables. Genes are given as human symbols even where the study used another organism, and not in the table's order.

Genes (12): KCNJ11, CDKAL1, TCF7L2, CAMK1D, PKN2, HHEX, FTO, NOTCH2, IGF2BP2, JAZF1, PPARG, KCNQ1
Column: v1.xml-Table_2-Gene; v1.xml-Table_3-Unnamed_0; v1.xml-Table_4-Unnamed_0

Paper: PMC4269472
